Gene lists read by software from the paper's tables and supplementary files (Rummagene). Names were converted to human gene symbols, whatever the organism studied; row order is not kept.

Genes (840): DUXB INPP4B NUDT5 FN1 ACOXL MAN1A2 COL13A1 CA5B FHIP2B MPP4 SMG5 GPIHBP1 UCK2 WAC RPS6KC1 AHCTF1 E2F2 ETV3 UGGT2 SARM1 C6orf47 AFG2B SON SLC35E2B ANK2 BICDL1 MB21D2 ETV7 TPM1 KNG1 MIS18A MORC3 SLC25A51 LUZP1 GDPD2 TWIST1 CSMD3 CAMKK2 TBC1D32 ALS2 SLC12A7 POGZ SPSB4 RB1 TNRC18 SPATS2L SLC4A3 GSN WAS RDH13 OTOA SERGEF RHOT1 LOXL1 PCNX1 TOGARAM1 FOXP1 KRT28 CNKSR1 OMG POU4F1 MN1 GYS1 RARS2 CDC20 DNAJB9 LTV1 PKD1L2 SNX9 SIX5 PPRC1 RBM17 TPD52L2 LRP1 LRCH3 SYNE2 ABCC4 UTRN ABHD1 CLSPN SNAP23 ZBED6 COG4 SLC22A6 FRY TMEM185A GOLPH3 CPD OR8D4 ZBTB8B SMPD4 KCNH3 SYNE3 MYO5B OS9 AREG HNRNPLL ANAPC7 OR1K1 GABBR1 AKAP9 SMG6 CILK1 FANCM CAPG SEMA6A MAGEA11 EIF2AK3 CLCNKB SUGCT PLEKHH2 RASGEF1A RPH3A EFEMP2 GRK2 DDX46 PHF23 ERCC2 EMSY FADS6 CPLANE1 BLTP1 LYST PNISR RBBP8NL ADAMTS2 PCDHB11 ZNF479 RPS6KA3 SEC24A MUC17 MAP9 RFC2 SMCO1 ERCC6 CAND2 PLPP4 DHX34 KLKB1 RERE SEC24B PEX16 IGF2R MCUB KATNIP POPDC1 IFT38 RLF KCNK17 ATP2B2 GLIPR1L2 ALG1 TBX3 GNL3L TRPV2 RHPN2 SLC4A8 TARBP2 FMO3 CSF1R TULP1 ZFP14 BCL2L12 DYSF GOLM1 CNGA1 WFIKKN2 EFCAB8 RPS6KA2 WDR91 THAP9 NCAPD3 NTMT1 TOR1A RNF149 ZNF723 GRAMD2B CENPP PHEX COBL PAN3 PRUNE2 WASF3 TFDP2 RAPGEFL1 TMEM121 SOS2 CRNN COMMD3 PAX1 COL4A3 ZNF226 IPO8 SHCBP1L KRT85 PRRC2C FUZ RIGI CD55 BRCA2 NUP133 P2RY8 MRPS9 SEC24D EME2 MGAM2 C1orf198 ADCY3 ASPM PFKM CDH6 RASGRF1 B4GAT1 TUBG2 LGALS8 NBPF15 USP15 CTAGE6 SLC25A32 AHNAK2 KLHL40 CACNA1S AGO3 ABHD17A DTYMK SLC12A4 VSIG10 TRIR DPYD ZC3H12C MKS1 SYTL3 ATCAY POLA2 TRIP11 MUC16 RBBP6 IQGAP1 ABHD12 OR4C5 CACNA2D4 MUC6 MEFV ITGA6 NPIPA5 ENTPD5 NECTIN2 CDK4 JAG1 SPATA6L ZNF577 SLC46A1 RALGPS1 SAMD1 EDEM2 ACTN2 LRP2 AFF3 FOXE3 PPP1R15B CDC42BPB MEPCE FNDC3B KCNMB3 COLGALT2 RAI1 ZNF316 GLI1 SLC25A24 EFCAB5 SELP BRMS1 CAMK2G INPP4A TMEM79 KIF13B GHR AQP1 ANKRD46 ZNF367 BBS12 NIPSNAP3A SLC4A10 SYK AATF FKBP5 CHST8 NISCH AMMECR1 ASH1L CARS1 MLPH BRD2 ZFYVE26 CRELD1 PCDHB7 SPATA17 OR8J3 USP31 PAX5 UBR4 RFX3 SUPT5H BRD10 SCLT1 C6orf136 TMEM87A TP53BP2 ITSN1 ABCB6 EN1 PCMTD1 PDZRN3 AVPI1 KALRN PKD1 ZFC3H1 PLCE1 JARID2 NCAPG CFAP46 MS4A1 TNXB SORBS2 ANKDD1A ST6GALNAC1 L2HGDH NHLRC2 ERN1 IL31 KRTAP26-1 CFAP47 GRIK2 KDM1B CIDEC LCK SRBD1 IPO5 NRDC ITGA8 TNS2 IGSF3 ADCYAP1R1 LRRC47 ZNF606 BTBD7 ZNF594 AURKC TTN ARHGEF15 ITGB3 TLR5 IRS2 PPP6R2 INTS15 VAV1 CUX1 PNPLA8 PDE4C CD226 CHN2 GPR148 COG5 MMP3 DNAH17 SMO DCAF1 ADAM17 DNAH11 AASS DIDO1 MRPL14 RGS4 TARM1 TRPM8 PCDHGC5 ACO1 OR4C3 EPS15 NCOR2 GNAI2 NFATC2IP TTI2 CAND1 RETREG3 EPS8L1 GRIN3A SLC30A4 ZNF821 CCDC124 ELAPOR2 GON4L MLLT6 PTPRZ1 ZNF254 FOXO6 SEMA5A NCOR1 PPP1CA ZNF518B ARCN1 FAT2 TEX15 KDR BAIAP3 TTC14 AUTS2 COL4A1 OR8H2 APOB GRM3 UTP23 HIF1AN LRRC46 PIEZO1 LAMB1 XIRP2 APP MUC4 NR4A2 ADAMTS1 FOXD2 SFMBT1 MINDY4 HTATSF1 FLII SLC6A3 STT3A ARID2 MCF2 GDF10 MSH6 MUC5B HHIPL2 CGN ZNF284 ARHGAP8 BAZ1A GPATCH4 TOP2A COL4A5 ITGA10 ASTE1 KCNC2 WDFY3 CACNA1E PSMA7 IFNGR2 TEX9 FHDC1 FES PHC2 TRIM72 DISC1 ATP1A3 NRXN2 LIMD1 SDHAF4 SLU7 ANKRD16 KHDRBS1 PDZD2 ZNF585A SHROOM1 SHD NOTCH4 OR6C6 SHPRH ZWINT DIAPH2 ZNF219 KMT2C HIPK1 RHBDF1 CYB561A3 NEK4 ABCA12 ADAM33 VGLL2 HSPB1 INPP5F PCNT OBSCN HPX ZNF429 GLI3 SCAND3 PIK3C2B CSRP1 QTRT2 NUP98 APOL3 WWC3 PUS7 PHF2 ALPK1 OR11H12 WBP2NL KMT2D IRAK4 RBM6 PALM2AKAP2 NSF CDC14A C11orf42 CD209 ZEB1 CLYBL ZSWIM2 TP63 SERPINA3 KLHL34 LRIG2 ZMYM6 CLCC1 PROX1 CR1 SRSF7 ZBTB35 BICD1 LRRIQ1 PAGR1 ABCA10 GPC1 ZNF836 TCHH ZNF142 NELFA ATF7IP2 PIK3R1 SV2A PRR35 DGUOK HSD3B7 PPP1R13B BTD F10 RAD17 WNK1 ATXN7L2 IL1R1 ARID1B ZC3H7A HECTD4 RGPD3 OTOG DNAH2 OTUD7B ENPEP SYBU ANXA2R HEY1 HMBS HMCN1 UBE2E3 REXO5 COL4A4 KIF6 WFS1 ALG5 ACKR5 TMPRSS7 EIF3B ZNF510 SUPT6H ZNF831 RTL4 MAP7 REC114 HIVEP3 ASTN2 RBP3 CC2D1A TEP1 MRC2 RTL1 RIN3 MYSM1 CEP95 C6orf120 CAMKK1 MINK1 TLR8 CUBN TARS2 FLNC ATP2A2 PDCL3 SPDYE18 PARD3 IQSEC2 ACP7 ING5 PRR5L FAT3 TLR3 PRMT9 TM4SF19 MARK1 SETD1A P4HA3 PI15 EPHA5 ZFAND3 MTO1 COP1 PHF11 HNRNPUL1 NUCKS1 TBC1D10A OR52M1 SAP130 DDX20 MMP16 SAMD10 HAS3 TNRC6A HEATR1 TTLL10 THOC2 CENPU PLIN4 CYFIP2 LONRF1 BRMS1L ZNF335 TMPRSS2 PPP1R21 CLIP2 MORF4L2 LRRC4B EEF2K TNIK CCDC86 RACGAP1 SPATA31H1 CNPY4 FAM184A SCNN1A EEF1AKMT2 SKP2 GSTA1 LRTOMT ENC1 TUFM OSBPL2 CHMP4C FREM1 GPS1 SAGE1 SIT1 ASAH1 TFAP4 MRGPRX4 TRAFD1 WDR89 ZC3H14 MAPRE2 PIWIL1 FRMD4B RALGAPA2 SERPINE2 FMO5 SUCO HSD17B2 PDE8B LITAF RPH3AL RNF169 SVOP TSSK3 KCNC4 EPHB1 EPHA2 ARGFX WDR17 PIK3CA MICU3 PARD6B CMYA5 SIPA1L2 STK38 ZNF592 MYO15A TMEM67 PRAMEF25 TOMM20L CNGB3 NCAM2 MTR TUBA4A ANKS1B RRAD STRN4 FAAP20 ATP2B4 OTOF TENM4 CENPA LMCD1 PRDM2 NEK3 MBD6 OTUD4 ADAMTS9 SPAG5 TPP1 DCST2 ELFN1 PAPPA2 AGPAT5 NALCN SRXN1 EIF4G1 FGA RPTN PATE1 KLHDC9 WDR53 ZNF462 AP3M1 KLHL5 TRIM24 DST TMEM196 CCR5 PLEKHG1 CELSR3 CFH CATSPERG PLA2R1 KLB PINLYP KRT14 ARHGEF28 ANXA7 KLHL22 KMT2B RELN ZSWIM5 NOL6 ZNF638 POU4F2 EID2 MOV10 USP51 MYO1E CSTF2T HPSE CCN2 STOM CADPS2 IK CCDC122 DIAPH3 MGA FLNA ABCB11 TPD52L3 FRMD1 PRKAB2 HCRTR2 ANKRD35 CHRM4 TTC17 ACADSB KNSTRN AGRN ANKRD7 G3BP2 PCDH18 HNMT DNAH14 TIMP4 ZNF653 AIRIM YTHDC2 MRPL55 FBXL4 SYNE1 PELI2 ATL1 OAS2 ZNF138 DCC RTN4IP1 NUP93 GPATCH8 FRAS1 SYNPO2L ADAMTS12 ZNF180 SND1 MCM8 HOGA1 TEX13C CUL9 TRAK1 BBS7 DELE1 TMEM45B HIGD2B ATXN1 RPL10 PPM1N SCG2 GTF2H4 CSF1 SLC12A8 MRPS34 TACC2 SEMA4F AHNAK ITGA9 MPHOSPH8 FDPS DCAF5 DIRAS2 RANBP3L CD1A ID2 WDCP MBTPS1 EMD KDM7A AEN ESR1 CDH1 NFKBIA ARHGAP9 RNF112 DYNC1I1 GOLGA7B MYOM2 ADGRG7 CAPRIN2 CPE ZNF410 KIF2B SERPINA7
Column: DataSheet_1.xlsx-all_mutation-Gene_refGene
Caption: Click here for additional data file

Genes (59): FAT3 KMT2D SMO SYK TRIM24 CARS1 ERCC2 ZNF429 CUX1 MUC16 TBX3 PRDM2 ZNF479 TMPRSS2 NCOR2 CSF1R KDR TP63 WAS NUP98 FES MB21D2 ARID1B FOXP1 VAV1 ESR1 GRM3 ZEB1 RPL10 MN1 RAD17 RB1 AFF3 RGPD3 WDCP CDK4 ARID2 LCK BCL2L12 NCOR1 HEY1 PAX5 BRCA2 FLNA CSMD3 BAZ1A DCC P2RY8 MSH6 EPS15 KMT2C KNSTRN AKAP9 GLI1 SND1 CD209 TRIP11 PIK3R1 MLLT6
Column: DataSheet_2.xlsx-Cancer_Gene_Mutation-Gene_refGene
Caption: Click here for additional data file

Paper: PMC8531720
